Paper: PMC9886283 (part 121 of 238)
Gene lists read by software from the paper's tables and supplementary files (Rummagene). Names were converted to human gene symbols, whatever the organism studied; row order is not kept.

Column: Table1.XLSX-target_module_dn_symbol-Unnamed_77
Caption: Click here for additional data file
Genes (2403): AAAS AACS AAK1 AARS1 AASDHPPT ABCA3 ABCC10 ABCC8 ABCD2 ABCF3 ABHD10 ABHD18 ABHD5 ABI3BP ACACA ACACB ACAD10 ACADS ACAP2 ACBD3 ACE2 ACLY ACOT11 ACOT9 ACOX2 ACOX3 ACSBG1 ACSL4 ACTG2 ACTL6B ACTN3 ACVR1B ACVR2A ACYP1 ADAM10 ADAM11 ADAM19 ADAM30 ADAMTS6 ADAMTSL2 ADARB1 ADAT1 ADD2 ADH5 ADI1 ADISSP ADM ADO ADORA3 AFG3L2 AGAP1 AGBL2 AGFG2 AGGF1 AGK AGO1 AGR2 AHCY AIMP1 AK1 AK2 AKAP5 AKAP7 AKR1C1 AKR7A2 ALAD ALAS1 ALDH1A1 ALDH1A3 ALDH5A1 ALDH9A1 ALDOA ALG6 ALOX12 ALOXE3 AMD1 AMIGO2 AMPD1 ANAPC15 ANAPC5 ANGEL2 ANGPTL2 ANKRA2 ANKRD17 ANKRD27 ANO10 ANO2 ANP32A ANP32B ANTKMT ANXA4 ANXA7 ANXA9 AP1B1 AP2M1 AP4E1 AP5M1 AP5Z1 APBB3 APEX1 APEX2 API5 APIP APOBEC2 APOBR APOD APOL2 APOL3 APOOL ARAP2 ARC ARFIP2 ARG1 ARGLU1 ARHGAP1 ARHGAP11A ARHGAP33 ARHGAP35 ARHGAP45 ARHGEF2 ARHGEF4 ARHGEF5 ARID3A ARIH2 ARK2N ARL3 ARL6IP4 ARL6IP5 ARL8B ARMC1 ARMC7 ARMCX1 ARNT2 ARPC1B ARPC4 ARPC5L ARPP19 ARSB ARVCF ASB1 ASB8 ASCC1 ASF1B ASH2L ASL ASNS ASPM ASS1 ATAT1 ATF1 ATF4 ATMIN ATOX1 ATP13A1 ATP1B1 ATP5F1A ATP5F1C ATP5F1E ATP5IF1 ATP5MC1 ATP5MC2 ATP5MC3 ATP5MF ATP5PD ATP5PF ATP5PO ATP6AP1 ATP6V0E1 ATP6V0E2 ATP6V1E1 ATP7B ATPAF2 ATRAID ATXN1 AURKA AUTS2 AVL9 AVPI1 AVPR1A AXL B2M B3GALT2 B3GAT1 B3GNT3 B4GALT4 B4GAT1 BABAM1 BABAM2 BACH1 BAD BAG2 BAIAP3 BANF1 BARD1 BASP1 BAZ1B BBS7 BBS9 BBX BCAS2 BCCIP BCL11A BCL6 BCL7B BCL9 BCLAF1 BCS1L BECN1 BICC1 BICD1 BIN2 BIRC5 BLCAP BLM BLTP2 BLVRA BMI1 BMP2K BMS1 BMX BNC2 BNIP1 BNIP3 BNIP3L BOLA1 BPHL BRAF BRCA1 BRCC3 BRD3 BRD7 BRD8 BRIX1 BRPF1 BRSK2 BRWD1 BTBD2 BTBD8 BTG2 BUB1 BUB1B BUB3 BUD23 BZW1 BZW2 C11orf68 C12orf43 C1D C1QB C1QBP C1orf159 C1orf21 C1orf54 C2CD3 C3AR1 CA11 CA12 CA14 CA2 CACNA1C CACNA1G CACNA2D1 CACNB2 CACNG3 CACNG4 CACTIN CACYBP CADPS2 CALD1 CALU CAMK1G CAMK2N1 CAMK4 CAMLG CAMSAP1 CANT1 CAP1 CAPN1 CAPN10 CAPN11 CAPN15 CAPN2 CAPNS1 CAPZA2 CARD9 CARF CARS2 CASC3 CASP10 CASP3 CASP8 CASP9 CASQ1 CAST CAVIN1 CBFB CBR1 CBR3 CBX7 CCDC121 CCDC181 CCDC186 CCDC68 CCDC81 CCDC86 CCDC88A CCDC88C CCDC90B CCHCR1 CCK CCL21 CCL23 CCN2 CCNA2 CCNB1 CCNB2 CCND1 CCNL2 CCP110 CCPG1 CCR2 CCR4 CCR5 CCS CCT2 CCT4 CCT7 CCT8 CD151 CD160 CD19 CD27 CD28 CD320 CD5 CD7 CD81 CD9 CD99 CDC123 CDC25A CDC25B CDC25C CDC42BPA CDC6 CDC7 CDCA4 CDCP1 CDH10 CDH19 CDH2 CDK1 CDK11A CDK14 CDK17 CDK18 CDK19 CDK2AP1 CDK3 CDK4 CDK5R2 CDK5RAP1 CDK7 CDKN1A CDKN3 CEBPD CELSR1 CELSR2 CEMIP2 CENPA CENPB CENPM CENPQ CENPT CEP43 CEP57 CETN3 CFAP69 CGGBP1 CHAC1 CHAF1B CHCHD2 CHD3 CHEK2 CHERP CHGA CHI3L2 CHIC2 CHM CHMP2B CHMP4A CHMP7 CHP2 CHSY1 CIAPIN1 CIB1 CIDEC CIRBP CKAP2 CKAP4 CKS1B CLASP2 CLCN2 CLCN4 CLCN6 CLEC10A CLEC16A CLEC4A CLIC4 CLINT1 CLIP1 CLNS1A CLP1 CLSTN1 CLTB CLTC CLTCL1 CLUL1 CMA1 CMC2 CNDP2 CNGA1 CNKSR2 CNN2 CNNM3 CNNM4 CNOT3 CNOT7 CNR2 COA3 COASY COG7 COIL COL17A1 COL6A1 COL6A2 COL9A1 COLEC12 COMMD4 COPB2 COPS3 COPS6 COPS7A COPZ1 COQ3 COQ4 COQ7 CORO1A CORO2B COTL1 COX11 COX15 COX4I1 COX8A CPD CPE CPSF1 CPSF6 CPTP CRABP2 CRCP CREB1 CREB3 CREB3L1 CREBZF CRHR1 CRISPLD2 CRK CRTAP CRY1 CRYBG2 CRYM CRYZ CSE1L CSK CSNK1A1 CSNK1E CSPP1 CSRP1 CSRP2 CST6 CSTPP1 CTAGE9 CTBP1 CTDNEP1 CTDSP2 CTH CTNNB1 CTNNBIP1 CTNND1 CTPS1 CTR9 CTSK CTSL CTSZ CUL4B CUL7 CUX2 CXCL10 CXCR4 CXCR6 CXXC4 CYC1 CYCS CYFIP2 CYP20A1 CYP4B1 CYP51A1 CYRIB CYTIP DAD1 DAGLA DBF4B DBN1 DCAF16 DCAF4 DCHS1 DCLK2 DCTD DCXR DDA1 DDAH1 DDIT4 DDOST DDR2 DDX1 DDX23 DDX39A DDX46 DDX52 DEK DENND1A DENND1B DENND3 DENND6B DENR DESI2 DGCR8 DHFR DHRS11 DHRS12 DHX15 DHX57 DHX58 DHX8 DHX9 DIMT1 DIO1 DIP2C DIPK1A DIPK2B DLD DLGAP1 DLGAP5 DMPK DMTN DMXL2 DNAAF2 DNAJA3 DNAJB9 DNAJC11 DNAJC16 DNAJC28 DNAJC3 DNAJC8 DNAJC9 DNM1L DNMT1 DNMT3B DOCK9 DOLK DONSON DPEP1 DPH2 DSC2 DSC3 DSCC1 DSG1 DSG2 DTL DTX2 DUOX1 DUOX2 DUS1L DUSP8 DUT DYNC1I1 DYNLL1 DYNLRB1 DYRK1B DYSF DZIP1 DZIP3 EAPP EBNA1BP2 EBP ECD ECE1 ECHDC3 ECHS1 ECI2 ECSIT EDF1 EEA1 EED EEF1A1 EEF1A2 EEF1D EEIG1 EFCAB14 EFHC1 EFNA5 EFR3B EFS EIF2B3 EIF2B5 EIF3A EIF3E EIF4A3 EIF4B EIF4EBP1 EIF5A ELAPOR1 ELAVL4 ELL2 ELMO3 ELOVL1 ELOVL6 EMC1 EMC6 EMD EML3 EMP1 EMSY ENC1 ENDOG ENOPH1 ENOSF1 ENTPD3 ENTPD4 ENTREP2 ENTREP3 EP300 EPB41L2 EPHA1 EPHX1 EPRS1 EPS15L1 ERAL1 ERBB2 ERBB3 ERCC6L ERG28 ERH ERLIN1 ERMP1 ERO1A ERO1B ESD ETFB ETV7 EVI2A EVL EWSR1 EXOC2 EXOSC4 EXOSC8 EXOSC9 EXT1 EXTL1 EYA2 EZH2 F10 F13A1 FABP5 FADS1 FAHD2A FAM107A FAM111A FAM216A FAM222B FAM3C FAM53C FANCE FANCG FASN FASTKD3 FASTKD4 FAU FAXDC2 FBL FBXL18 FBXO21 FBXO28 FBXO7 FBXO9 FBXW4 FCGR2B FCGRT FCHSD2 FDXR FEN1 FEZ2 FEZF2 FFAR3 FGD6 FGF12 FGF13 FGF2 FGFR1 FGR FIBP FICD FILIP1L FIRRM FIS1 FKBP10 FKBP1B FKBP3 FKBP4 FLOT2 FLRT1 FLRT3 FMO1 FNBP1 FOSL1 FOXD2 FPGT FRMPD1 FRY FSTL1 FTL FUZ FXR2 FYCO1 FZD1 FZD5 G3BP1 GAA GABARAPL1 GABPA GABPB1 GABRA3 GABRA4 GABRA5 GABRD GADD45A GADD45GIP1 GAL3ST4 GALE GALK1 GALNT1 GALNT11 GALT GAMT GANAB GAPVD1 GAR1 GAS6 GAS7 GASK1B GATA6 GBX2 GCDH GCK GCKR GDAP1 GDAP1L1 GDF15 GDI1 GEMIN6 GFPT2 GFUS GGA2 GGNBP2 GGT5 GINS1 GJA1 GJC1 GLB1 GLCE GLO1 GLOD4 GLRX GLRX3 GLRX5 GLUL GMDS GMEB1 GMFB GMPPA GNAI2 GNAL GNAS GNB2 GNB5 GNG4 GNL3 GNPAT GNPDA1 GOLGA1 GOLGA7 GOLGA8A GOLPH3 GOLPH3L GOSR1 GP5 GPATCH3 GPATCH8 GPN3 GPR107 GPR162 GPR37L1 GPR39 GPR4 GPR63 GPRC5A GPRC5C GPX3 GRAMD4 GRAP GRB7 GRIA1 GRIK1 GRIK4 GRIN1 GRK3 GRM3 GRN GSDMB GSS GTF2A2 GTF2E2 GTF2H5 GTF2IRD1 GTPBP4 GTPBP8 GTSE1 GYS1 GYS2 H1-10 H1-2 H2AZ1 H2BC11 H2BC12 H3-3B HACD3 HADH HAPLN2 HARS2 HAS1 HAUS4 HAUS5 HCFC1 HCFC1R1 HCN2 HDAC1 HDAC2 HDDC2 HDGF HEATR1 HERC4 HEY1 HGF HGS HIF1A HIF3A HIGD1B HIVEP2 HJURP HLA-C HLA-E HLX HMG20B HMGB1 HMGB2 HMGCS1 HMGN1 HMGN2 HMOX2 HNRNPAB HNRNPC HNRNPD HNRNPDL HNRNPK HNRNPM HNRNPR HNRNPU HOMER1 HOXA2 HOXA3 HOXB2 HOXB7 HOXC11 HOXC5 HPS1 HRAS HSBP1 HSD17B10 HSD17B14 HSD17B2 HSDL2 HSF2 HSP90AA1 HSP90AB1 HSP90B1 HSPA4 HSPA8 HSPB1 HSPB3 HSPBAP1 HSPBP1 HSPD1 HTATSF1 HYAL1 HYAL2 ICAM3 IFI16 IFIH1 IFIT5 IFNAR2 IFRD1 IFRD2 IFT122 IFT140 IFT52 IGF1R IGF2BP2 IGFBP4 IL13RA1 IL17B IL1A IL1B IL20RA IL22RA1 IL23A IL27RA IL33 IL33R IL36R IL36RN IL4R IL7R ILF3 ILK IMMT IMP3 IMPA2 IMPDH2 INA INPP1 INPP5B INPP5J INPPL1 INSIG1 INTS11 INTS13 INTS15 INTS5 IPO13 IPO5 IQSEC2 IRF6 ISG15 ISOC2 IST1 ISYNA1 ITGA10 ITGAE ITGAM ITGAV ITGB1BP1 ITGB3BP ITPK1 ITPR2 ITPRID2 JADE2 JMJD6 JPH2 JPT1 JUP KALRN KANSL2 KAT5 KAT6A KAT7 KAT8 KCNAB3 KCNC4 KCNJ4 KCNK15 KCNK5 KCNN4 KCNQ2 KCNV1 KCTD13 KCTD17 KCTD2 KCTD5 KDELR1 KDELR2 KDELR3 KDM2A KDM3A KDM4B KDM4C KDM5C KDM8 KDR KEAP1 KHDC4 KHDRBS1 KHDRBS2 KHSRP KIAA0319L KIF14 KIF18A KIF18B KIF20A KIF23 KIF4A KIFC1 KIFC3 KIN KLF11 KLF13 KLF2 KLF3 KLF8 KLHDC2 KLHDC8A KLHL23 KLHL24 KLHL25 KLHL26 KLHL27 KLHL36 KLHL7 KMT2A KNL1 KPNA2 KPNA4 KPNA5 KPNA6 KPNB1 KRCC1 KRT10 KRT23 KRT37 KRT5 KRT7 LAIR1 LAMA5 LAMB4 LAMTOR3 LANCL1 LANCL2 LAP3 LAPTM4A LARP1 LARP4 LASP1 LCAT LCMT1 LCMT2 LDHA LEMD3 LEPR LETM1 LFNG LGALS2 LGR4 LHFPL2 LIG1 LIG3 LILRB1 LILRB4 LIMS1 LIN37 LIPA LMCD1 LMNB1 LMNB2 LPAR6 LPGAT1 LPXN LRCH4 LRFN3 LRIG2 LRP10 LRPAP1 LRRC1 LRRC15 LRRC17 LRRC2 LRRC41 LRRC59 LRRN2 LSM14B LSM3 LSM4 LSM5 LSM8 LTB4R LTBP3 LTBR LY6G6C LYPLA1 LYRM1 LYRM4 LYST MACF1 MACO1 MAD2L1BP MAFG MALL MAN1B1 MAN2B2 MANEA MAP2K2 MAP3K1 MAP3K2 MAP4K3 MAP4K4 MAPK1 MAPK1IP1L MAPK8IP2 MAPK9 MAPRE2 MARCO MARK1 MAST1 MAST2 MATN1 MBNL1 MBTD1 MCM10 MCM2 MCM3 MCM4 MCM6 MCM9 MCMBP MCRS1 MCTP2 MDH1 MDN1 ME3 MED1 MED13L MED23 MED25 MED7 MEGF8 MEIS2 MELK MERTK METAP2 METTL25B METTL5 METTL8 MEX3C MFAP3 MGAT2 MICAL3 MICB MID1IP1 MID2 MIF MINDY3 MINPP1 MIS18A MISP MKI67 MKNK1 MKNK2 MKRN1 MLEC MLLT3 MLST8 MMADHC MMP2 MMP24 MMP27 MMP9 MMS19 MOAP1 MOB1A MOCS2 MOG MORC4 MORF4L2 MOSPD1 MPPED1 MPZL1 MRE11 MRM2 MRM3 MROH7 MRPL11 MRPL12 MRPL13 MRPL16 MRPL17 MRPL19 MRPL20 MRPL23 MRPL3 MRPL33 MRPL34 MRPL42 MRPL57 MRPL9 MRPS10 MRPS15 MRPS16 MRPS27 MRPS30 MRPS35 MRPS7 MRS2 MSH6 MSL1 MSN MSR1 MSRB2 MSX1 MT2A MTCH2 MTHFD1 MTHFD2 MTHFS MTHFSD MTIF2 MTMR12 MTMR6 MTPAP MTSS2 MUTYH MVD MYBPC3 MYC MYCBP MYCBP2 MYDGF MYL12A MYL12B MYO1C MYOM1 MYOT MYRIP MZF1 MZT2A N4BP3 NAA15 NABP1 NABP2 NACA NACAD NAE1 NAGA NAGLU NAMPT NAP1L1 NARF NAT1 NAT10 NBR1 NCAPG NCAPG2 NCAPH NCBP1 NCK2 NCOA6 NCOR2 NCR3 NCSTN NDNF NDST1 NDST3 NDUFA3 NDUFA9 NDUFB1 NDUFS8 NEB NECAB2 NECTIN1 NEDD4 NEK4 NELFCD NENF NET1 NETO2 NEU3 NEUROD2 NEUROD6 NF1 NF2 NFATC2IP NFKBIA NFKBIB NFYB NGF NHEJ1 NHLH1 NHP2 NID1 NINL NIPSNAP1 NIPSNAP3B NIT1 NIT2 NKAIN1 NKTR NME3 NME4 NME5 NMU NNT NOAZFP NOC3L NOLC1 NOP10 NOP14 NOP16 NOP56 NOVA1 NOX4 NPAS2 NPC1 NPC2 NPDC1 NPM1 NPM3 NPR2 NPRL2 NPTX2 NPY NR0B2 NR2C1 NR2F6 NRBF2 NRDC NRDE2 NREP NRIP1 NRIP2 NRL NRSN2 NRXN1 NSD2 NSL1 NSUN5 NT5DC2 NT5E NTF3 NTHL1 NTM NUBP2 NUDCD3 NUDT15 NUDT3 NUP107 NUP133 NUP188 NUP205 NUP54 NUP62 NUP85 NUP88 NUP93 NUP98 NUSAP1 NVL NXN NXT2 OCEL1 OCRL OGFOD1 OGFRL1 OIP5 OLFML1 OLR1 ORC2 ORC6 ORM1 OSBP2 OSBPL10 OSBPL3 OSBPL9 OSGEPL1 OSTF1 OTUD4 OXA1L OXLD1 OXSM OXSR1 PABPC4 PACC1 PAFAH1B3 PAFAH2 PAIP2B PAK4 PAK5 PALLD PANK3 PANK4 PAPOLA PAPSS2 PAQR6 PARD3 PARP1 PARP2 PARP4 PARPBP PAX3 PBK PBXIP1 PCBD1 PCBP2 PCBP4 PCDH7 PCDHB6 PCDHGA3 PCGF1 PCGF2 PCLAF PCM1 PCMT1 PCNA PCNX4 PCYT1B PDCD1LG2 PDCD6IP PDE1C PDE4A PDE6B PDE9A PDHA1 PDHB PDHX PDIA6 PDLIM2 PDPN PDPR PDS5A PDSS1 PDYN PDZD7 PEG10 PELO PENK PEX3 PEX5L PFKFB3 PFKL PFKP PFN1 PGAM1 PGAP1 PGAP6 PGD PGM1 PGM3 PGP PGPEP1 PGRMC1 PHACTR4 PHB1 PHB2 PHC1 PHC3 PHF10 PHF20 PHGDH PHKB PHKG1 PHLDA3 PIGL PIGN PIGQ PIK3C2B PIN1 PINK1 PISD PITPNC1 PITPNM1 PITRM1 PJA2 PKMYT1 PKN2 PLA2G15 PLAG1 PLAGL2 PLBD1 PLCG1 PLD2 PLEC PLEKHA5 PLEKHA6 PLEKHF1 PLEKHM1 PLGRKT PLIN2 PLN PLPP3 PLPPR1 PLXNA3 PLXNB2 PLXNB3 PMAIP1 PMEPA1 PMF1 PML PMM2 PMPCB PMS1 PNISR PNOC PNP PNPLA4 PNPO PNRC1 POFUT1 POLA2 POLD1 POLD2 POLD4 POLE3 POLR1D POLR2I POLR2L POLR3B POLR3C POLR3D POLR3G POMP POP5 POU6F1 PPA2 PPFIA2 PPFIA3 PPFIBP1 PPIC PPIH PPIL2 PPIP5K2 PPM1E PPM1H PPP1CC PPP1R15A PPP1R37 PPP1R3C PPP1R8 PPP2CA PPP2CB PPP2R1A PPP2R3B PPP2R3C PPP2R5B PPP3CB PPP6R1 PPP6R2 PPT1 PRCP PRDM1 PRDM10 PRDM2 PRDX1 PRDX4 PRG4 PRIM1 PRKAA2 PRKACA PRKAR2B PRKCA PRKCB PRKCD PRKCH PRKCI PRKCSH PRKCZ PRKN PRMT5 PRORP PROS1 PRPF19 PRPF4 PRPS1 PRPSAP1 PRR36 PRR7 PRRC2A PRRG2 PRRX2 PRSS16 PRSS22 PSAT1 PSD4 PSIP1 PSKH1 PSMA4 PSMA5 PSMA7 PSMB10 PSMB3 PSMB4 PSMB5 PSMB8 PSMC2 PSMC6 PSMD10 PSMD11 PSMD12 PSMD14 PSMD3 PSMD4 PSMD9 PSME1 PSME3 PSME4 PSMG1 PSMG2 PSRC1 PTAFR PTBP1 PTBP3 PTDSS1 PTGDS PTGIR PTK2 PTK2B PTMA PTMS PTPA PTPN1 PTPN11 PTPN12 PTPN21 PTPN22 PTPN3 PTPRC PTPRE PTPRF PTPRH PTTG1 PUF60 PUS7L PVALB PWP1 PXMP2 PYCR1 PYGB QDPR QTRT2 RAB11A RAB11FIP3 RAB17 RAB1A RAB1B RAB23 RAB36 RAB3GAP1 RAB4A RAB4B RAB5C RAC3 RACGAP1 RAD23A RAD23B RAE1 RAF1 RALA RALGPS1 RAMP3 RAN RANBP10 RANBP3 RAP2B RAPGEF3 RAPGEF5 RAPSN RARG RARRES2 RASA2 RASA3 RASSF4 RB1CC1 RBBP4 RBBP7 RBFOX2 RBL1 RBM14 RBM15 RBM23 RBM28 RBM34 RBM41 RBM42 RBPJ RCBTB2 RCC1 RCC1L RCHY1 RCL1 RCN2 RCOR3 RDH11 RDH14 RECQL REEP4 REEP5 REL RELN RER1 RESF1 REX1BD RFNG RFTN1 RFWD3 RFX2 RGCC RGL2 RGS14 RGS16 RHBDD3 RHBDF1 RHCE RHOT1 RHOT2 RIC8A RIMS2 RIMS3 RIN3 RIOX2 RIPOR1 RIT1 RNASE1 RNF114 RNF141 RNF220 RNF31 RNF4 RNFT2 RNH1 RNMT RNPS1 ROCK1 ROR2 RPA1 RPA3 RPA4 RPH3AL RPL10A RPL17 RPL19 RPL23A RPL26 RPL26L1 RPL27A RPL29 RPL3 RPL32 RPL35 RPL35A RPL36 RPL36AL RPL37A RPL41 RPLP0 RPLP1 RPP30 RPS12 RPS14 RPS2 RPS23 RPS24 RPS27 RPS27L RPS29 RPS3 RPS4X RPS4Y1 RPS6KA1 RPS6KA3 RPS6KA5 RPS6KA6 RPS7 RPS8 RPSA RPUSD2 RRAGA RRAGB RRM1 RRM2 RRN3 RRP1 RRP1B RRP7A RSAD1 RSL24D1 RTN2 RTN3 RTRAF RUFY1 RUNX1 RUNX1T1 RUVBL1 RUVBL2 RXYLT1 RYK RYR2 S100A11 S100A12 S100A13 S100A3 S100A4 S100A8 S100PBP S1PR4 SAC3D1 SACS SARDH SART3 SAT1 SCAF8 SCAMP5 SCAND1 SCAPER SCARB1 SCARF1 SCCPDH SCGB1D2 SCML1 SCN1A SCN2B SCN3A SCN3B SCN4A SCN8A SCNM1 SCNN1D SCRN3 SDC1 SDC3 SDHA SDHB SEC11A SEC13 SEC23IP SEC61A1 SEH1L SEMA3G SEMA4D SENP3 SEPHS1 SERPINB13 SERPINB4 SERPINB6 SERPINB8 SERPING1 SERTAD3 SET SETDB1 SF1 SF3A2 SF3A3 SF3B2 SF3B5 SFI1 SFMBT1 SFPQ SGPL1 SH2D3A SH2D4A SH3GLB1 SHANK2 SHARPIN SHLD2 SHROOM2 SIGLEC9 SIRPA SIRT4 SIVA1 SKAP1 SKIC2 SKIC8 SKP1 SLAMF1 SLAMF8 SLC11A1 SLC12A8 SLC12A9 SLC14A1 SLC15A1 SLC15A3 SLC16A2 SLC16A4 SLC16A6 SLC1A5 SLC22A5 SLC25A15 SLC25A28 SLC25A3 SLC25A32 SLC25A46 SLC25A5 SLC25A6 SLC27A2 SLC27A5 SLC27A6 SLC2A6 SLC30A9 SLC35B1 SLC35E2B SLC35F2 SLC37A4 SLC39A14 SLC3A2 SLC43A1 SLC47A1 SLC4A7 SLC52A1 SLC52A2 SLC61A1 SLC6A12 SLC6A6 SLC6A8 SLC6A9 SLC7A1 SLC7A10 SLC7A4 SLC7A7 SLC7A8 SLC8A1 SLC9A2 SLF2 SLIRP SLITRK5 SLPI SMAD6 SMAGP SMARCC1 SMARCD2 SMARCE1 SMC2 SMC3 SMC4 SMCO4 SMG1 SMPDL3B SMS SNAP23 SNAP29 SNAPC1 SNAPC4 SNF8 SNPH SNRNP25 SNRPA1 SNRPB SNRPB2 SNRPC SNRPD1 SNRPD2 SNRPD3 SNRPE SNRPF SNRPG SNUPN SNW1 SNX1 SNX16 SNX27 SNX6 SOAT1 SOCS3 SOX12 SOX18 SOX4 SP140 SP2 SP3 SPAG6 SPAG7 SPAG9 SPATS2L SPDL1 SPG21 SPHK2 SPINT1 SPOCK2 SPR SPRED2 SPRING1 SPRR1A SPTAN1 SPTB SPTBN4 SPTBN5 SQSTM1 SRM SRRM1 SRRT SRSF3 SSBP1 SSR1 SSR2 SSX7 ST18 ST8SIA3 STAG1 STAG2 STAG3 STAM STAM2 STAMBP STAP1 STARD5 STAT6 STC1 STK24 STK4 STMN1 STMN3 STN1 STOML1 STOML2 STON1 STRN4 STUB1 STX4 STX7 STYK1 STYXL1 SULF1 SULT1A1 SULT1E1 SUN2 SUOX SUPT16H SUPT4H1 SUPV3L1 SUV39H1 SVEP1 SWAP70 SYF2 SYNC SYNCRIP SYNGR2 SYNRG SYPL1 SYT17 SZRD1 TAB2 TACC3 TAF1 TAF10 TAF2 TAF5 TAF6L TALDO1 TAPBPL TARS1 TAS2R16 TASL TASOR TAX1BP3 TBC1D16 TBC1D22A TBC1D9 TBCB TBCC TBL2 TBP TBR1 TBX1 TBX19 TBX6 TCAF1 TCEA2 TCERG1 TCF15 TCF7L1 TCN2 TCP1 TDP1 TEAD3 TEF TEK TENT4A TENT5A TEP1 TERF2 TERF2IP TES TESK1 TESK2 TEX10 TEX2 TEX261 TEX264 TEX30 TFB1M TFF3 TFPI TFR2 TGFB3 TGFBI THUMPD1 THYN1 TIA1 TIMCC TIMELESS TIMM13 TIMM17A TIMM17B TIMM9 TIMP1 TIMP2 TIMP4 TIPARP TIPIN TJP3 TK1 TKT TLE1 TLK2 TLN1 TLN2 TLR5 TM9SF2 TM9SF3 TMBIM6 TMCO1 TMCO6 TMED10 TMED2 TMEM109 TMEM134 TMEM147 TMEM151B TMEM158 TMEM168 TMEM242 TMEM259 TMEM33 TMEM35A TMEM50A TMEM94 TMEM97 TMEM9B TMOD2 TMOD3 TMPO TMUB2 TMX1 TNC TNFRSF11A TNFRSF17 TNFRSF21 TNFRSF9 TNFSF12 TNFSF15 TNIP1 TNNI3 TNNT1 TNPO2 TNPO3 TOLLIP TOMM20 TOMM34 TOMM70 TOP2A TOP2B TOR3A TP53 TP53BP1 TP53BP2 TP63 TP73 TPGS2 TPI1 TPX2 TRA2B TRAF4 TRAF5 TRAIP TRAK2 TRANK1 TRAPPC14 TRAPPC2L TRAPPC3 TRHDE TRIAP1 TRIB3 TRIM14 TRIM23 TRIM28 TRIM3 TRIM31 TRIM45 TRIM46 TRIM62 TRIP10 TRIP12 TRIP13 TRMT1 TRO TRPC4 TRRAP TSKS TSKU TSN TSPAN31 TSPAN4 TSPOAP1 TSPYL1 TSPYL4 TSR1 TSR3 TTC1 TTC28 TTC38 TTC39A TTLL12 TUBA1A TUBA4A TUBB TUBB4B TUBB6 TUBG1 TUBGCP2 TUBGCP4 TVP23B TXK TXLNA TXN TXNDC9 TXNRD1 TXNRD2 TYMP TYMS TYRP1 TYW2 U2AF1 U2SURP UAP1 UBA5 UBA6 UBA7 UBAC1 UBAP1 UBE2A UBE2C UBE2D3 UBE2D4 UBE2M UBE2O UBE2S UBE2Z UBE3C UBP1 UBR7 UBTF UBXN6 UCHL1 UCK2 UFM1 UGCG UGGT2 UMPS UNG UPF1 UPP1 UQCRFS1 UQCRH URM1 UROD USP14 USP15 USP22 USP24 USP27X USP34 USP49 USP6NL USP7 UTP11 UTP18 UTP6 VAMP3 VAMP5 VAPA VAT1 VAV2 VCL VDAC2 VEGFA VGLL3 VGLL4 VIM VIP VIPR2 VPS28 VPS4A VPS9D1 VRK2 VSIG4 WARS1 WASHC4 WASHC5 WBP11 WBP4 WDFY3 WDR11 WDR12 WDR13 WDR3 WDR43 WDR45 WDR46 WDR59 WDR73 WEE1 WIZ WNT5B WRN WSB2 WWOX XBP1 XCL1 XDH XYLT1 XYLT2 YARS2 YBX1 YEATS2 YIF1A YKT6 YME1L1 YOD1 YTHDF1 YTHDF2 YWHAZ YY1 ZBED4 ZBTB16 ZBTB38 ZBTB44 ZBTB6 ZBTB7B ZC3H12A ZDHHC18 ZER1 ZFHX2 ZFP2 ZFP30 ZFP64 ZFP69B ZFPM2 ZFR2 ZKSCAN3 ZKSCAN5 ZMAT5 ZMPSTE24 ZMYM1 ZNF10 ZNF117 ZNF134 ZNF135 ZNF146 ZNF222 ZNF224 ZNF225 ZNF235 ZNF239 ZNF276 ZNF280D ZNF282 ZNF304 ZNF324 ZNF35 ZNF354A ZNF384 ZNF394 ZNF395 ZNF446 ZNF451 ZNF484 ZNF506 ZNF550 ZNF623 ZNF675 ZNF74 ZNF76 ZNF79 ZNHIT1 ZNRD2 ZSCAN32 ZSCAN9 ZXDC ZYX
